Gene lists read by software from the paper's tables and supplementary files (Rummagene). Names were converted to human gene symbols, whatever the organism studied; row order is not kept.

Genes (6): MMP13, MMP9, MMP3, MMP1, MMP2, MMP7
Column: cmar-10-5247.nxml--MMP
Caption: In the systematic review (**Table 5**)  Systematic review of association between MMPs polymorphisms and prostate cancerMMPOR(95% CI)MMP2MMP3MMP9MMP13

Paper: PMC6223342
